Gene lists read by software from the paper's tables and supplementary files (Rummagene). Names were converted to human gene symbols, whatever the organism studied; row order is not kept.

Genes (6): ADCY3, APMAP, LPL, MAP4K3, SNAP23, PCK2
Column: biology-11-00944.nxml--Name
Caption: and the initiation site relative to the first methylation initiation site are shown in **Table 5**  Candidate m6A-modified genes related to fat deposition and difference peaksAPMAPSNAP23PCK2ADCY3LPLMAP4K3JMJD1CRPGRIP1LPDCD4TNMDRCAN2AQP7

Genes (12): APMAP, SNAP23, ADCY3, RCAN2, MAP4K3, AQP7, LPL, JMJD1C, PDCD4, PCK2, TNMD, RPGRIP1L
Column: biology-11-00944.nxml--Gene_Name

Paper: PMC9312354
